Paper: PMC3487939
Source: Rummagene, which extracts columns of genes from supplementary tables. Genes are given as human symbols even where the study used another organism, and not in the table's order.

Column: 1755-8794-5-46.nxml--Gene_symbol
Caption: their biological relevance: XIST, CREBZF, CCNL2, AHSA2, CIRBP, PILRB, OXTR, TNMD and SOX6 (Table **3**)  RT-PCR validation resultsCREBZFXISTCCNL2AHSA2CIRBPPILRBOXTRTNMDSOX6
Genes (7): CCNL2 CIRBP CREBZF OXTR PILRB SOX6 TNMD
